Paper: PMC5487382
Source: Rummagene, which extracts columns of genes from supplementary tables. Genes are given as human symbols even where the study used another organism, and not in the table's order.

Column: fncel-11-00172.nxml--First_antibody
Caption: cultured BMSC and detect the expression of NTFs, corresponding primary and secondary antibodies (Table **2**)  Primary and secondary antibodies used in immunofluorescenceCD44CD29CD45GFAPTuj1BDNFTGFβ1CNTF
Genes (6): CNTF ITGB1 BDNF GFAP PTPRC CD44
